Paper: PMC4873499
Gene lists read by software from the paper's tables and supplementary files (Rummagene). Names were converted to human gene symbols, whatever the organism studied; row order is not kept.

Column: fpsyt-07-00089.nxml--Unnamed_0
Caption: of PD are idiopathic, 3–5% of cases are caused by a single gene variant (**1**)  Monogenic PD genesAUTOSOMAL DOMINANTSNCALRRK2EIF4G1VPS35AUTOSOMAL RECESSIVEParkinPINK1DJ1
Genes (6): EIF4G1, LRRK2, PARK7, PINK1, SNCA, VPS35
